Source: Rummagene, which extracts columns of genes from supplementary tables. Genes are given as human symbols even where the study used another organism, and not in the table's order.

Genes (6): CD80 CXCL10 IL6 NLRC4 NLRP3 TNF
Column: main.nxml-Table_1-Gene

Paper: PMC10918485
